Source: Rummagene, which extracts columns of genes from supplementary tables. Genes are given as human symbols even where the study used another organism, and not in the table's order.

Genes (1156): PNMA3, CTSL, TMEM38B, UNC13C, CA10, ANKRD34A, RAB40C, TBC1D9, ITGA5, FZD3, RGS7, HBB, CADM1, CDK14, GAD2, RTL10, NRSN1, NRXN3, S100B, PTPRR, RBFOX2, PI4KA, NXPH1, NGB, MYOT, ANKRD33B, PKNOX2, PPARGC1A, PDE2A, SCN1A, SLC16A7, PACC1, UNC80, CXCL8, COL9A2, CACNA2D1, EEIG2, SLIT1, CCK, PGBD5, PCDH19, LRRC2, TYROBP, TRHDE, ZIC1, NELL1, ITGAX, VSTM2A, PPP4R4, KY, AK5, LHFPL4, TNFRSF1B, PRKAR2B, FBXL18, RSBN1, AMPD3, CFAP95, ADCY2, PAK6, RNASE1, LAMP5, SYNGR3, PDE4D, GLS, CHD6, WDR17, PTPN5, ANP32B, GDPD1, LHPP, CYP26B1, ARL15, BAIAP2, HS3ST3B1, HCAR3, PDLIM1, DAB1, TMEM178A, PRIMA1, EFR3A, PHACTR1, SIN3A, TMEM108, SLC8A2, GPRASP1, STC1, CRYM, SLC26A4, CDK5R1, FABP7, CSRNP3, ANKHD1, TANC1, DGKZ, RPL11, SLC35F1, SLC35D2, ST8SIA3, CACNA1A, CSMD3, KIAA1549L, EXOC6, PSD3, KLF12, SNRNP48, CTNNA2, CACNA1B, SST, TMEM132D, RAB9B, SLC1A1, DORIP1, RUNDC1, PPP3CB, LRRC8B, NCF2, GAD1, FBXW7, CDKL5, ARX, SLC25A12, MYRF, BMPR2, ARHGEF9, ZNF703, SV2A, PCDH20, AHCTF1, SYBU, ENPP6, CPM, TNFRSF12A, CSPG5, PLAUR, RUBCNL, SEPTIN10, PTPRG, MTARC2, SYNGR1, EIF4A1, HBG2, CNKSR2, MBLAC2, TMEM25, TMEM121B, SCN3A, CELF5, KCTD1, STXBP5L, GTF3C4, TLR2, GRM5, EGR3, XPR1, LAPTM5, CELF4, MOSPD2, CPEB3, PPM1L, CHD5, GABRG2, WIPF1, KCNV1, ADM, RPLP2, CFLAR, SLC9A7, TAGAP, PIP5K1B, ATP2B2, SHANK1, RAB6B, HSPA4L, MAP4K4, ERC2, NRXN1, PPP3R1, KCNA2, FLRT2, ELOVL6, TRERF1, DACH2, HTR2A, ANKRD50, PITPNM3, ZFTA, HSPA5, FRY, FAM81A, CXCR4, NELL2, ZNF540, NBEA, IVNS1ABP, SVOP, STRBP, LYZ, RBFOX1, VCAM1, USP3, CD9, CBLN4, THRB, CDK5, ADGRB2, OGDHL, XKR6, TM4SF1, ZNF280B, LMO3, FZD7, RAB26, LIF, GRK3, SPHK1, KIF6, KCNC1, RGS7BP, LZTS3, TMEM151B, BCL2A1, FBXL16, PACSIN1, CADPS2, RAI14, SSX2IP, FGF12, DDIT4, PPM1E, CNTNAP5, CALN1, PLEKHM3, ICAM1, B4GAT1, SPMIP1, HS3ST2, PRRT2, JAKMIP1, GRIP1, LRFN1, MYO16, TLN2, MSN, PDE4A, PCYOX1, ST6GALNAC5, ELFN2, CABP1, PRMT8, SLC60A1, TMEM268, CDCP1, PAK5, CAMK1G, ADD2, PRAG1, CD69, ENOSF1, RXFP1, TACC2, PPARGC1B, ERBB4, PLCXD3, LRRTM4, SOWAHA, CBX7, NCS1, JPT2, NRG3, KCTD15, CLEC2B, MMP16, VSTM2L, FRMD4A, PCSK6, ATP2B1, CSTA, ZNF623, ZNF184, IRS1, GJB6, CHGB, ADAMTS3, GRIA1, RUNDC3B, ZFR2, CKAP2, GREM2, ADGRL1, PIAS1, PCDH7, TMEM132B, RUNDC3A, SMIM17, LMTK2, ZNF827, RRAD, SYT16, CHRM1, ZNF385B, DIRAS2, HBD, SLITRK5, RALGPS1, PDK3, UCP2, KCNJ3, BICD1, GNG3, HSPA12A, PLEKHA5, TMEM130, DDX52, COL4A1, TTC9, SYT1, HECW1, SMKR1, TSPOAP1, CAV1, DPP6, NR3C2, ATF3, RBP4, GABBR2, GPR85, SERPINE1, CREG2, HS6ST3, R3HDM1, SCAI, GRIN2C, YPEL1, XK, SYT4, C11orf87, EPB41L4B, CELF3, TNNT2, VDR, GABRB1, SLC25A22, PLXNC1, CDH8, PTPRN2, CCDC85A, NEXMIF, CDH19, PLIN2, SPP1, NALF1, BHLHE22, MICU3, ZNRF3, TYRP1, PPP3CA, FRRS1L, CCKBR, NRGN, GABRD, GULP1, HBA2, BRINP3, NUAK1, SH3GL2, PTGER4, SATB2, GRIA3, NOL4, ELOVL4, RFX4, COXFA4L3, SLC16A14, ELF1, MOBP, NCEH1, SGIP1, MAP3K21, ZBTB18, LRRK2, PCYOX1L, SSTR1, TCERG1L, PCP4L1, CCDC186, ZFPM2, SVIP, SOX5, CCN3, GPR176, BAG4, ZNF367, FGF2, PLEKHA6, ADRB1, AMPH, RAB3B, TRMT9B, RGS4, SCG3, CDH6, PCDH8, NIPAL2, RNF150, CAPN3, MSR1, FCER1G, CPLX2, GPCPD1, KLHL6, GRIN3A, TRIM59, CHRDL1, PPFIA4, MICAL2, CACNA1E, PTCHD1, JPH3, LSM11, KCNQ5, SLITRK1, SCN2B, INSM2, CDH9, MGAM, ACSL6, REEP1, RHOBTB2, LRP12, BRINP1, AVL9, PIEZO2, CAVIN1, VAT1L, CCL8, IPCEF1, EFNB3, HPCAL4, RGS16, BMPER, ETS1, DDIT3, HPCA, MYT1L, MYH10, TSPAN13, GPRC5A, BSN, KCNJ6, KIAA0319, CYB5R2, MAP3K9, RASSF3, SLIT2, SLC2A12, PTCH1, IL1R2, DLGAP1, GLT1D1, C2orf80, TESPA1, IQSEC3, MPP7, S100A11, PTPRC, LRP1B, TEF, CDC42, CXCL2, NMNAT2, CCDC126, NSG2, TPM4, ARHGAP35, TES, PANK1, SNAP91, NRG1, KIF5A, GPHN, CD55, FLRT3, RIPOR2, CDH10, KIAA1217, GDA, ANXA5, SERTM1, TP53INP2, LHX2, GINS1, ANLN, LDLRAD4, TMEM200C, UNC5A, TAFA2, GUCY1B1, CXCL1, DGKB, DGKE, UNC5D, STXBP1, LGALSL, EVI2B, ANXA1, CELF2, HS6ST2, ARHGAP20, SNRPN, ABAT, KCNAB2, CAMK2A, SNAP25, NLK, MPZL2, PDZRN3, NLGN4X, RNF128, DMXL2, SRRM4, NSF, THBD, STAT4, AMIGO1, MAGEE2, MYO5A, PLPPR5, SNX13, GPLD1, NAP1L3, ADGRL2, SORCS1, GLB1L3, SLC2A3, PAK3, PCSK1, NAP1L2, PPP1R9A, JPH1, SERPINF1, BACE2, HYLS1, UNC13A, SNTB2, LGI1, GRM7, ORMDL2, LMBRD2, VPS13A, EID2B, RBP7, ELOVL1, NPTX1, FLNC, ITPKA, MRTFB, TFPI, PTER, NEUROD1, THY1, HAPLN4, CDH13, ELAVL4, AREG, ADRA1A, CHGA, RSPO2, GRIN2A, RAP1GAP, NTN4, PNOC, SULT4A1, KRT222, NCALD, NFKBIA, BCL11B, ACTL6B, NRN1, CAMK1D, SYNPO, GRIK3, DDX25, CACNB2, LHX6, VSNL1, ALAS2, HOMER3, ANOS1, MCEMP1, ANO5, PNMA6A, CCL20, NIPSNAP3B, PHYHIP, ITGAM, BCL11A, GLS2, HLF, NLGN1, C1orf115, FAXC, NHS, TSPAN7, PCDH10, SRPX, COL6A3, ADGRG3, ERCC4, ELL2, G0S2, DLX1, TBC1D24, TTC39C, ENC1, SSBP3, NT5DC3, SCN2A, KCNIP4, SLC44A5, ZBTB46, GLCCI1, SMYD2, PPP1R14A, TDRD9, CACNB3, NEDD4L, PLAU, DCAF12L2, SRGAP3, STXBP5, PLCB1, PRRG3, HTR1E, CNTNAP4, IL1R1, RYR2, ADCY9, TUBB6, DLG3, PNMA2, GLDN, RAB27B, CAMKK1, CRACDL, TPRG1L, CPVL, ACTR3B, ISG20, TENM2, CDYL2, CYB561, C5AR1, SEPTIN4, CNIH3, KSR2, LY6H, TENM3, SLC9A6, MGP, PAPLN, NGEF, DUSP5, GLRB, CACNA1I, ST18, HYCC2, PABPC1L2B, CHRM3, MAPK8, ITGA9, CNST, MARK1, PLCH1, CAMK4, PRC1, CRYAB, ACVR1B, SLC6A15, ELMOD1, RAC2, ANXA2, TKTL1, MNMIP1, GZMB, BTRC, SETBP1, LINGO2, SLITRK3, SLAIN1, CSMD1, CXCL14, GLCE, PWWP3B, ARHGEF37, ARK2C, CLSTN2, TMEM35A, DOC2B, GRAMD1B, KIAA1671, MAG, SART1, TSPYL1, RIMS4, KCNMB2, FBLL1, FMN2, SLC1A3, SYAP1, LARGE1, ADORA2B, RNF41, SNTG1, EEF1D, UPP1, TMEM170B, CLASP1, HUNK, MNT, ARHGEF4, FRMD4B, PRKG1, PDE1A, CXCL16, ZNF519, STAMBPL1, ELAVL2, FAM163B, TMEM196, WSCD2, CAMK2B, ZNF304, SHC3, ST6GAL2, SCN8A, NDP, CNDP1, GALNT16, ENTREP2, MEF2C, LPCAT4, TGIF1, NAPB, OLFM1, IL18RAP, FBXO41, B3GNT5, SMAD1, NWD2, TOLLIP, PARP8, CXCL3, PTH2R, RIT2, LANCL3, ZNF436, NEFL, MAP2, SGK1, RFPL2, GFOD1, INPP4A, HMOX1, PLPPR4, MCHR1, GRIN2B, HSPA6, STMN3, RAP1GAP2, FARP1, FXYD6, CLIC1, EPHA7, MAP2K4, TRAK1, TAFA1, SLC39A10, ATP8A2, EPHX4, CACNG3, SP100, PRKAR1B, IQSEC1, SNAPC1, SOSTDC1, NEURL1B, PLXNA1, CD93, RASL11B, KCNH3, SLC11A1, PLK2, TIAM2, SLC44A1, RPRML, PTPRT, SIPA1L1, FEZF2, PLCL2, TMEM273, SLC45A4, KIAA0513, RAB40B, PDP1, SYNE1, SLC43A3, RUNX1T1, EPHA5, CNTN3, ELAPOR1, PNMA8A, PRXL2B, SORCS3, GABRB2, CBLN2, SHROOM2, NBEAL1, CACNG8, PRR36, KCNQ2, EPG5, PIP4K2B, PDIK1L, SYN2, CD53, LRRC4, FAM78B, UBE2QL1, PDZRN4, KLF4, NPY1R, ZBED6, LSMEM1, CLSTN1, VGLL3, DENND5B, HBEGF, OLFM3, SLCO1C1, SMIM43, BBS12, RNF130, CHL1, ANAPC1, FKBP1B, GNB5, PARM1, OXR1, PAK1, MYRIP, SLC1A2, ADAM8, SATB1, ARRB1, RFX3, ACSL1, AFF3, RERE, SLC15A2, DACH1, CD300A, KCNT2, SIDT1, CDH18, CFAP52, LRFN5, C3orf80, YBX1, PRKAA2, PPP1R15A, SHANK2, SYNJ1, CNR1, B3GALT2, SLC32A1, PRDM16, CDKL2, SLC12A5, CCDC3, ABCG1, NTRK2, ZC3H12B, CYTIP, PRKCE, AKAP5, RALYL, MOG, C15orf61, PTGS1, SERPINI1, RASGRP3, PTGR3, EPHB1, ATP6V1G2, GPR26, DPY19L2, VIP, SLA, B3GALNT1, SGSM1, HECTD2, FBXO31, TNFAIP3, PCSK2, BAIAP3, CNKSR3, KCNB1, SLC39A12, CLDN10, LNX1, MPPED1, GRIK2, ALOX5AP, WIF1, SLC7A14, CNTNAP1, GABRA2, UBE2K, ATOH7, TLCD4, BASP1, CDH12, RTN4RL1, KCNAB1, RAPGEF2, RORB, ZDBF2, TANC2, FGR, NPTXR, ANO3, SV2B, STEAP2, ROBO2, GSK3B, SLC35F3, RERG, KLF7, CMPK2, SCAMP5, NCR3LG1, TOX, HCN1, OSBPL10, ENTPD3, EEF2K, METRNL, MACROD2, TMEM139, HLA-DRA, ASPHD2, GJB1, FRMPD4, MBD5, GABRA1, IL6, DPP10, PNP, FAM117B, LRRN3, GSPT2, MTCL1, CYRIA, NEGR1, GPAT3, BRAF, LDB2, RASGEF1B, BCAS4, GPR22, SOHLH1, FBXO34, KCNS1, ATP2A2, MPPED2, TBC1D30, DAPK1, RASL10A, NUDT11, CTXN3, CARMIL1, DOK6, SYT13, RASD1, MKX, SCN3B, NXPH2, CRB1, FIGN, CDKL1, TCIRG1, TMTC3, ATRNL1, CYP4X1, HS3ST4, ERICH3, TENM1, CHSY3, PPBP, ACOX1, PIK3R5, ELF4, HRH1, CAMKV, ARHGAP32, ATP6V1C1, L1CAM, TUSC3, ADGRV1, RNF112, BEX5, COL5A2, PNMA8B, DISP2, SMIM10L2A, LRRC3B, MYCT1, ITPR1, FGD3, CASKIN1, RASSF2, MCTP1, SYT17, OLR1, PRICKLE1, AP3B2, KBTBD6, LZTFL1, CHN1, SPATA2, LONRF2, KCNJ4, FAM217B, XYLT1, TSPAN8, CPNE5, CERS6, DLGAP2, APBA2, HK2, PMAIP1, CPNE8, TGFBI, ATL2, LZTS1, RIMS2, LIN7A, WIPF3, MBOAT1, EPHA4, TPM2, PTGFRN, ITGA2, CADM2, ATP2B3, HOPX, RGS1, SOX9, MAL2, HRH2, DDN, GABRA4, IFI30, AGMAT, DNM1, MAGEE1, SAMD12, P2RY14, BCAS1, ATCAY, FBXO33, EMX2, EPHB6, RAB27A, SKIDA1, BTBD8, TMEM45A, PRICKLE2, ATP1B2, SEMA3B, ANPEP, BMPR1B, OPCML, VKORC1, AACS, GFRA2, SLC17A7, FGF14, GABRB3, ASTN1, FOXG1, TREM1, PGM2L1, LACC1, RASGEF1A, TFPI2, MAST3, PRKCB, CYP46A1, NETO1, ESRRG, RBFOX3, CAP2, ADGRB3, TENM4, PCLO, TSHZ1, LINGO1, MEF2D, SYTL3, TAC1, ARPP21, TMEM178B, LRATD1, RIMBP2, SLITRK4, FAM107B, BOK, PROX1, FUT9, SIMC1, ADCY1, PDZD2, STX1A, KLK6, LRRC7, LRRC4C, ZDHHC23, SOCS7, GPR180, FAT3, GRIA2, HOOK1, MLIP, CCDC177, ZNF329, GPR83, AK2, CACNA2D3, GPC5, SPRED2, RIMS1, CSGALNACT1, PPL, SHISAL1, VASP, ZDHHC22, GALNT17, GABRA5, PROK2, CHST1, EFNA5, PPP1R13B, B4GALT6, SYN1
Column: pone.0328530.s001.csv--Gene

Paper: PMC12273966
